Gene lists read by software from the paper's tables and supplementary files (Rummagene). Names were converted to human gene symbols, whatever the organism studied; row order is not kept.

Genes (10): HDAC10 HDAC11 HDAC2 HDAC3 HDAC4 HDAC5 HDAC6 HDAC8 HDAC9 ID1
Column: 41421_2021_329_MOESM2_ESM.xlsx-Supplementary_Table_S3-Unnamed_9
Caption: BMI of 21.5–30.0 kg/m², were enrolled in this study (Fig. 1a and Supplementary Tables **S1**)  Supplementary_Tables_Summary

Genes (606): ABHD17A ABLIM1 ACTB ACTG1 ACTN1 ADAM28 ADGRG1 ADISSP AFF3 AHNAK AIF1 AKNA ALDH2 ALOX5AP ANXA2 ANXA5 AOAH APBA2 APLP2 APMAP APOBEC3A APP AQP3 AREG ARHGAP15 ARHGDIB ARID5B ARL4C ARMH1 ASAH1 ASAP1 ATP2B4 AUTS2 B2M B3GNT2 BACH2 BANK1 BASP1 BCL11A BCL11B BHLHE40 BIRC5 BLK BRD7 C12orf57 C12orf75 C1QA C1orf162 C1orf21 C1orf54 C5AR1 CALM1 CAMK4 CAPG CASK CBLB CCDC50 CCDC88A CCL4 CCL5 CCNA2 CCR6 CCR7 CD14 CD19 CD1C CD2 CD247 CD27 CD28 CD320 CD37 CD38 CD3D CD3E CD3G CD4 CD40 CD5 CD52 CD6 CD68 CD69 CD7 CD74 CD79A CD79B CD81 CD82 CD83 CD86 CD8A CD8B CD99 CDCA7 CDKN1A CDKN1C CDT1 CEBPD CEMIP2 CENPF CENPU CEP78 CERK CFD CFP CHMP7 CIITA CLDND1 CLEC10A CLEC4C CLEC9A CLIC3 CLSPN CMC1 CNN2 COBLL1 CORO1A CORO1B COTL1 CPNE3 CPVL CREM CSF1R CSF3R CST3 CST7 CSTA CTLA4 CTSB CTSH CTSS CTSW CTSZ CUX1 CX3CR1 CXCL16 CXCL8 CXCR3 CXCR4 CYBB DDIT4 DEK DERL3 DGKA DNAJB1 DNASE1L3 DNMT1 DPP4 DUSP2 DUT E2F1 EEF1B2 EFHD2 ELL2 EML4 ENO1 EPB41 ERN1 ETS1 EZR F2R F5 FAS FCER1A FCER1G FCER2 FCGR3A FCGRT FCMR FCN1 FCRL1 FCRL6 FCRLA FGR FHIP2A FKBP11 FKBP2 FLNA FLNB FLT3 FLT3LG FOS FOXP1 FOXP3 FPR1 FTH1 FTL FURIN FXYD2 FXYD5 FYB1 FYN G0S2 GADD45B GAPDH GAS6 GATA3 GBP2 GBP5 GIMAP7 GK5 GLUL GMFG GNLY GNPTAB GPR65 GPRIN3 GPX1 GRN GSN GSTK1 GSTP1 GYPC GZMA GZMB GZMH GZMK GZMM H1-3 H1-4 H1-5 H2AC11 H2AC12 H2AC13 H2AC14 H2AC17 H2AZ1 H2AZ2 H3C10 H3C2 H4C6 HCK HCST HELLS HERPUD1 HINT1 HIVEP2 HLA-C HLA-DMA HLA-DMB HLA-DPA1 HLA-DPB1 HLA-DQA1 HLA-DQA2 HLA-DQB1 HLA-DRA HLA-DRB1 HLA-DRB5 HM13 HMGA1 HMGB1 HMGB2 HMGN2 HMOX1 HOPX HSP90B1 HSPA5 HVCN1 ID2 IDH2 IDO1 IER5 IFITM1 IFITM3 IGF2R IGLL5 IKZF2 IL10RA IL2RA IL2RB IL32 IL3RA IL6ST IL7R INPP4B IRF4 IRF7 IRF8 ISG15 ISG20 ITGAL ITGAM ITGAX ITGB1 ITM2A ITM2C ITPKB JAML JCHAIN JPT1 JUN KLF2 KLF3 KLRB1 KLRC1 KLRD1 KLRF1 KLRG1 LAG3 LAIR2 LCK LDHB LDLRAP1 LEF1 LEPROTL1 LGALS1 LGALS2 LGALS3 LGMN LIG1 LILRA4 LILRA5 LILRB2 LILRB4 LIMD2 LITAF LMAN1 LRRC25 LST1 LTB LTK LYAR LYN LYPD2 LYZ MACROH2A1 MAFB MAL MAML2 MAN1A1 MANF MAP1A MAP3K1 MAPKAPK2 MARCKS MATK MCM2 MCM3 MCM4 MCM5 MCM7 MCTP2 MCUB MEF2C METRNL MGAT4A MKI67 MLLT3 MNDA MPEG1 MS4A1 MS4A6A MS4A7 MT-ATP8 MT-CO1 MT-CO2 MT-CO3 MT-CYB MT-ND6 MT1E MT1F MT2A MTSS1 MYB MYBL1 MYBL2 MYDGF MYOM2 MZB1 NAMPT NASP NCF1 NCOR2 NCR3 NDFIP1 NDRG2 NELL2 NFKBIA NFKBID NIBAN3 NKG7 NOSIP NPC2 NPM1 NUCB2 NUSAP1 OGT OPTN OXNAD1 P2RY8 PAG1 PARP8 PAX5 PBXIP1 PCNA PDE3B PDE4D PDIA4 PDIA6 PECAM1 PFN1 PHACTR2 PIK3IP1 PIK3R1 PILRA PIM2 PLAAT4 PLAC8 PLAUR PLCL1 PLD4 PLXND1 PMAIP1 POU2AF1 PPIA PPIB PPP1R14B PPP1R16B PPP2R5C PPT1 PRDM1 PRDX1 PRF1 PRKCA PRNP PRSS23 PSAP PTGDS PTPN6 PTPRS PTTG1 PYHIN1 RAB31 RAB32 RAC2 RALGPS2 RAN RASD1 RCAN3 RCSD1 RGS1 RGS10 RGS2 RNF130 RNF19A RORA RPL10A RPL13 RPL22 RPL30 RPL32 RPL5 RPS12 RPS13 RPS25 RPS28 RPS3A RPS4Y1 RPS5 RPS6 RRBP1 RRM2 RUNX3 S100A10 S100A11 S100A12 S100A4 S100A6 S100A8 S100A9 S1PR1 S1PR5 SAMD3 SAMHD1 SARAF SAT1 SATB1 SCT SDF2L1 SEC11C SEC61B SELENOS SELL SEPTIN6 SERINC5 SERPINA1 SERPINF1 SGK1 SH2D1A SH2D1B SH2D2A SH3BGRL3 SHMT2 SHTN1 SIGLEC10 SIRPG SKAP1 SLA2 SLBP SLC15A4 SLC25A5 SLC2A3 SLC4A10 SLC7A5 SLFN5 SMC4 SMCHD1 SNX3 SNX9 SOCS3 SOX4 SPCS2 SPI1 SPOCK2 SPON2 SPTAN1 SPTBN1 SSR3 SSR4 STAM STMN1 SUB1 SULF2 SWAP70 SYNE1 SYNE2 SYNGR2 SYTL2 SYTL3 TAGAP TAGLN2 TBC1D4 TBX21 TC2N TCF4 TCF7 TCF7L2 TCL1A TENT5C TESPA1 TGFBI TGFBR2 TGFBR3 THBD THBS1 THEMIS TIGIT TIMP1 TK1 TKT TLE5 TMSB4X TNFAIP3 TNFRSF13C TNFRSF17 TNFRSF1B TNFRSF21 TNFRSF25 TOP2A TOX TPI1 TPM2 TPST2 TPX2 TRABD2A TRADD TRAF4 TRAT1 TRIB1 TSPAN13 TSPAN33 TSPO TTC38 TTC39C TTN TUBA1B TUBA4A TUBB TXN TXNDC11 TXNDC5 TYMP TYMS TYROBP UBE2C UBE2J1 UCP2 UGCG UHRF1 UNC93B1 USP15 VASP VCAN VEGFB VIM VPREB3 VSIR WARS1 WDFY4 XBP1 YWHAQ ZBTB16 ZBTB38 ZEB2 ZFP36L2
Column: 41421_2021_329_MOESM2_ESM.xlsx-Supplementary_table_S8-Unnamed_6
Caption: BMI of 21.5–30.0 kg/m², were enrolled in this study (Fig. 1a and Supplementary Tables **S1**)  Supplementary_Tables_Summary

Genes (1078): AACS ABCA1 ABCA3 ABCB1 ABCC5 ABCD1 ABCD2 ACAA2 ACADM ACLY ACO1 ACO2 ACOT8 ACOX2 ACP2 ACSL1 ACSL5 ACSM3 ACSS1 ACVR1B ADAM9 ADM ADORA2B AGL AHR AKR1A1 AKT2 AKT3 AKTIP ALAD ALDH3A2 ALDOA ALDOB ALDOC ALG1 ALKBH1 AMACR ANAPC2 ANG ANKZF1 ANXA1 ANXA2 ANXA2R ANXA3 APH1A APOBEC3A APOC1 APOL6 AQP1 AQP9 AREG ARF4 ARHGAP45 ARID4B ARID5B ARL4A ARL8B ARMCX2 ATF3 ATF5 ATG3 ATMIN ATP1A1 ATP1B2 ATP1B3 ATP2A2 ATP2B1 ATP6V1E1 ATP8B4 AUTS2 AXL AZU1 B3GAT1 B4GALT1 B4GALT5 BACE2 BAG4 BAK1 BAMBI BANF1 BCAR3 BCAT1 BCL10 BCL2 BCL2A1 BCL2L11 BCL3 BCL6 BHLHE40 BID BIK BIRC2 BIRC3 BIRC5 BMP2 BNIP3L BPGM BPI BPNT1 BRD8 BST2 BTBD7 BTG1 BTG2 BTG3 BUB3 C1QA C1QC C3AR1 C3orf18 C5AR1 CACNA2D2 CAMP CAPN12 CAPN5 CASP1 CASP3 CASP6 CASP7 CASP9 CAT CBFA2T2 CBLB CBR1 CCL2 CCL20 CCL24 CCL3 CCL3L1 CCL3L3 CCL4 CCL4L1 CCL4L2 CCL7 CCND2 CCNE1 CCNG2 CCNQ CCNYL1 CCR1 CCR4 CCR6 CCR7 CCR9 CCRL2 CD14 CD180 CD248 CD27 CD274 CD38 CD40 CD55 CD69 CD70 CD80 CD82 CD83 CD86 CD9 CDC42SE2 CDCP1 CDHR3 CDK13 CDKN1A CDKN1B CDKN1C CDT1 CEACAM8 CEBPB CEBPD CENPN CEP55 CEP68 CEP85L CES1 CFH CHKA CHMP2B CHMP5 CHMP7 CHPF CHST12 CHST2 CHSY1 CHUK CIITA CKAP4 CLC CLCF1 CLDND2 CLEC5A CLIC1 CLN6 CMKLR1 CMPK2 CMTM5 CNOT6L CNP COIL COL6A1 COPB2 COQ10A CPEB2 CPOX CREG1 CRLF2 CRYGS CRYZ CS CSF1 CSF2 CSNK2A2 CST7 CTH CTLA4 CTNNB1 CTSA CTSG CXCL1 CXCL16 CXCL2 CXCL3 CXCL8 CXCR3 CXCR4 CXCR5 CXCR6 CYB561A3 CYB5A CYLD CYP2U1 CYP51A1 CYTH1 DCUN1D4 DDB1 DDIT3 DDX19A DDX60 DECR1 DEDD DEFA4 DEPP1 DGKQ DHCR24 DHCR7 DHRS3 DHX58 DIABLO DLAT DLD DLEC1 DLST DNAJA1 DNAJC3 DNASE1L3 DNTTIP1 DOK2 DOK3 DPH2 DPH3 DRAM1 DUSP1 DUSP2 DUSP4 DUSP5 DUSP6 ECH1 ECHS1 ECI1 ECI2 EEF1D EFHC1 EFNA1 EGLN2 EGR1 EGR2 EGR3 EHD1 EIF1B EIF2B4 ELF3 ELL2 EMC1 EMP1 EMP3 ENO1 ENO2 ENO3 EP300 EPHX1 EPHX2 EPRS1 ERCC3 ERCC6 EREG ERP29 ERRFI1 ETF1 ETS2 EVI2B EXOC2 EXOC6 EXT1 EXT2 EZH1 F2R FABP5 FADD FADS2 FAM20A FAM8A1 FAS FASLG FASN FASTKD4 FBLN5 FBP1 FCRL2 FCRLA FDXR FGL2 FH FKBP4 FLT1 FN1 FOS FOSB FOSL1 FOSL2 FOXM1 FOXO3 FPR1 FURIN FUT4 FXR1 G0S2 G6PD GABARAPL1 GADD45A GADD45G GALE GALK1 GALK2 GALM GATD3 GBE1 GBP4 GCDH GCK GCLM GCN1 GDE1 GEM GFPT2 GFUS GIMAP1 GLA GLCE GLG1 GLRX GMPPA GNA15 GNAQ GNPDA1 GOLGA8B GOT2 GPCPD1 GPD2 GPER1 GPI GPR132 GPR18 GPR183 GPR65 GPX3 GRINA GRN GSK3A GSK3B GSR GSTO1 GYG1 GYS1 GYS2 GZMA GZMB H1-0 H2AZ1 HADH HADHB HAS1 HAX1 HCN3 HDAC1 HDAC4 HDLBP HIBCH HIF1A HJURP HK2 HK3 HLA-A HLA-B HLA-C HLA-DPB1 HLA-E HLA-F HLA-G HMGB2 HMGCR HMGCS1 HMMR HMOX1 HMOX2 HRAS HS2ST1 HS3ST1 HSD17B4 HSDL2 HSPA5 HSPH1 ICAM1 ICOS ID1 ID3 IDH1 IDH2 IDH3A IDH3B IDH3G IDI1 IER3 IFI27 IFI30 IFI35 IFI44L IFIT1 IFITM1 IFITM2 IFITM3 IFNAR2 IFNG IFNGR1 IFNGR2 IGFBP2 IGIP IKBKB IKZF1 IKZF3 IL10RA IL15RA IL18R1 IL1A IL1R1 IL1R2 IL1RAP IL21R IL23A IL2RA IL4R IL6 IL6ST IL7 IL7R INHBA INTS10 INTS12 INTS3 IPCEF1 IRAK1 IRAK2 IRF2 IRF4 IRF5 IRF7 IRF8 IRF9 IRS2 ISG15 ITGA5 ITGB1BP1 ITGB7 JAG1 JMJD6 JUN KCNC3 KCNC4 KCND3 KCNE1 KCNG1 KCNH2 KCNH4 KCNH8 KCNIP3 KCNJ12 KCNJ14 KCNK1 KCNK12 KCNK6 KCNK7 KCNMB3 KCNMB4 KCNN1 KCNN2 KCNN3 KCNQ5 KCNV1 KDM1A KDM3A KDM6B KIF15 KIF1B KIF23 KIF2C KLF2 KLF4 KLF6 KLF7 KLHDC3 KLHL13 KLHL2 KLHL24 KLRB1 KLRD1 KLRG1 KLRK1 KMT5A KRABD5 KRIT1 KRT73 KYNU LAMA5 LAMB3 LAMP3 LAP3 LAPTM4A LARP1 LATS2 LCK LCN2 LCP2 LDHA LDLR LGALS1 LGALS3 LGMN LIPE LITAF LMNA LOXL3 LRBA LRIG1 LRRC8C LTBP3 LTC4S LUC7L LYN LYRM7 LYSMD2 MADD MAF MAFB MAFF MAN2B1 MAP1LC3B MAP2K3 MAP2K7 MAP3K12 MAP3K4 MAP3K8 MAPK8 MAPKAPK2 MARCHF1 MARCHF9 MARCKS MC1R MCEE MCU MDH1 MDH1B MDH2 ME2 MET METTL13 METTL3 METTL8 MFSD6 MICU1 MIER1 MKI67 MKS1 MLEC MMD MMS19 MOSMO MPI MS4A2 MSC MSH2 MSR1 MT1E MT2A MTHFD2 MVB12A MVD MVP MX2 MXD1 MXI1 MYL12A MYO1C NAMPT NAPA NAPG NASP NBAS NBPF3 NCOA3 NCS1 NDRG1 NDST2 NEDD4L NEDD9 NFAT5 NFATC2IP NFE2L2 NFIL3 NFKB1 NFKB2 NFKBIE NFKBIZ NINJ1 NIPA1 NIPAL3 NKG7 NLRP3 NOCT NOPCHAP1 NPIPB15 NQO1 NQO2 NR3C1 NR4A1 NR4A2 NR4A3 NRP1 NSDHL NT5E NTHL1 NUCB1 NUDT12 OARD1 OAS1 OAS2 OAS3 OASL OBI1 ODC1 OGDH OGFOD1 OLR1 ORC6 ORM1 ORM2 OSM P2RY1 P2RY14 P4HA1 PABPC4 PALLD PAN2 PAOX PAQR4 PAQR8 PARP1 PARP9 PC PCBD1 PCK1 PCK2 PDE3B PDE4B PDGFA PDHA1 PDHB PECR PEF1 PELI1 PER1 PEX11A PEX11B PEX11G PEX6 PFKFB3 PFKFB4 PFKL PFKM PFKP PGAM2 PGK1 PGK2 PGM1 PGM2 PGM3 PHKA1 PHKB PHKG1 PHKG2 PHLDA1 PHLDA2 PICALM PIGN PIGP PIK3CA PIK3CD PIK3CG PIK3R1 PIK3R5 PILRB PIM1 PITPNC1 PIWIL4 PKLR PLAU PLAUR PLEK PLEKHO2 PLIN2 PLIN3 PLK1 PLOD1 PLPP1 PLPP3 PLPP5 PLSCR1 PMAIP1 PMEPA1 PNP POLR3K POMP PPARG PPM1A PPP1R15A PPP2CB PPP3R1 PPT1 PRC1 PRDX1 PRDX4 PREPL PRF1 PRKAB2 PRKCH PRKD3 PRKDC PRLR PRMT2 PRNP PROC PRPSAP1 PRSS23 PSKH1 PSMA2 PSMB10 PSMB9 PSMD1 PTGER4 PTPN1 PTPN4 PTPN6 PTPRE PTRH2 PTX3 PUF60 PXMP2 PYGL PYGM QKI RAB11FIP3 RAB40B RAB5C RABL2A RAD23B RAF1 RALGDS RANGAP1 RAP2C RARA RASA3 RASGRP1 RASSF5 RBCK1 RBM15B RBM25 RBPJ RCC1L RDH11 REL RELA RELB RELT RETSAT RGS1 RGS16 RHOG RIGI RILPL2 RIPK1 RIPK2 RNF144B RORA RPE RRAGD RSAD2 RTP4 SAMD9 SAMD9L SAMHD1 SAP30 SAR1B SAT1 SATB1 SC5D SCAND1 SCD SCO2 SDAD1 SDC2 SDC3 SDC4 SDE2 SDF4 SDHA SDHB SDHD SEC24C SELL SEMA3C SERPINB2 SERPINB8 SERPINE1 SFI1 SGK1 SH2B1 SH2B2 SHQ1 SIAH2 SIDT1 SIGLEC1 SIK1 SIPA1 SIRPA SKI SKIL SLAMF7 SLC12A5 SLC15A1 SLC15A2 SLC16A10 SLC16A6 SLC17A7 SLC1A4 SLC20A1 SLC24A4 SLC25A10 SLC25A17 SLC25A19 SLC25A4 SLC25A45 SLC27A5 SLC29A1 SLC2A1 SLC2A3 SLC35B2 SLC36A1 SLC37A4 SLC38A1 SLC38A3 SLC38A5 SLC39A11 SLC39A8 SLC3A2 SLC43A2 SLC46A3 SLC67A1 SLC6A12 SLC6A20 SLC7A1 SLC7A5 SLC7A9 SLPI SMAD1 SMAD3 SMAD6 SMAD7 SMPDL3A SMURF1 SMYD2 SNN SNX9 SOCS3 SOCS6 SOD2 SP110 SPHK1 SPPL2A SPRED2 SPRY1 SPRY2 SPSB1 SPTLC1 SQLE SQSTM1 SRD5A3 SRGN SRP19 SRPK2 SRSF1 SSPN SSR2 ST3GAL1 ST3GAL4 ST3GAL5 ST8SIA4 STAM STARD4 STAT1 STAT2 STAT3 STAT4 STAT5A STIM2 STK11IP STK25 STMN1 SUB1 SUCLA2 SUCLG1 SUCLG2 SUCNR1 SULT1B1 SUPT16H SWAP70 SYAP1 SYNGR2 TAB2 TAF1 TALDO1 TANK TBC1D14 TBK1 TCEAL9 TDRKH TFCP2 TFCP2L1 TGFA TGFB1 TGFBR1 TGFBR3 TGIF1 TGM2 THBD THBS1 TICAM1 TIMP1 TIMP2 TKTL1 TLN1 TLR1 TLR2 TLR4 TMEM123 TMEM147 TMEM18 TMEM181 TMEM38A TMEM38B TMEM63A TNFAIP3 TNFAIP6 TNFRSF10B TNFRSF12A TNFRSF13C TNFRSF1A TNFRSF1B TNFRSF21 TNFRSF9 TNFSF10 TNFSF14 TNFSF8 TNFSF9 TNIP1 TOP2A TP53I13 TP53INP1 TPI1 TPR TPST1 TRAF1 TRAF3 TRAF3IP3 TRAF5 TRIB2 TRIM14 TRIM25 TRIM26 TRIM28 TRIM5 TRIP13 TRMU TRPS1 TSG101 TSHZ1 TUBB2A TUBD1 TULP3 TXN TXNIP TYK2 TYMS UBA7 UBALD2 UBE2L6 UCK2 UGDH UGP2 UMPS UPF3A UPP1 USP11 USP18 USP21 USP31 USP53 UST VAMP3 VAMP5 VAMP8 VEGFA VEGFB VGLL4 VPS13A VRK2 VSTM1 WDR26 WDR6 XAF1 XBP1 XCL1 XPNPEP1 XYLT2 YPEL1 YWHAE YWHAH ZBP1 ZBTB10 ZC3H12A ZCWPW1 ZFP3 ZHX2 ZMAT3 ZMYM6 ZMYND11 ZMYND19 ZNF280B ZNF292 ZNF30 ZNF335 ZNF398 ZNF404 ZNF410 ZNF419 ZNF436 ZNF548 ZNF623 ZNF823 ZNFX1
Column: 41421_2021_329_MOESM2_ESM.xlsx-Supplementary_table_S11-Unnamed_1
Caption: BMI of 21.5–30.0 kg/m², were enrolled in this study (Fig. 1a and Supplementary Tables **S1**)  Supplementary_Tables_Summary

Genes (619): ABCA1 ABCC1 ABCG1 ABRACL ABTB3 ACSL1 ACTR3 ACVR1B ADAM9 ADD3 ADIPOR1 ADORA2A AGTRAP AHCYL1 AIM2 AKAP8 ALOX5AP ANKRD33B ANKRD9 ANTXR2 AP5B1 APBA3 APBB1IP APOBEC3F APOL1 APOL2 APOL3 ARFIP1 ARHGAP25 ARHGAP27 ARHGAP30 ARHGEF11 ARHGEF2 ARHGEF7 ARID3A ARID4B ARID5A ARIH1 ARL3 ARL4A ARL5B ARL8B ARPC1B ARRDC2 ASXL2 ATF5 ATM ATP10D ATXN1L AVPI1 B4GALT1 B9D2 BACH1 BACH2 BAG4 BASP1 BCL2L11 BCL3 BCL6 BEND3 BEX2 BIRC3 BNIP3L BORCS5 BRAF BTN3A1 BTN3A3 C1RL C1orf162 C1orf54 C2CD2L CAMTA1 CASP1 CASZ1 CBR1 CCDC122 CCDC163 CCDC9 CCDC93 CCL3 CCR6 CCR7 CCRL2 CD101 CD200R1 CD55 CD83 CDC25B CDKN1A CEBPA CEBPD CEP63 CFAP45 CGGBP1 CHD7 CHI3L2 CHLSN CHST10 CIITA CKAP4 CLCN3 CMIP CNDP2 COQ8A CORO1A CPEB3 CPSF2 CR2 CREBL2 CRTC2 CSK CSNK1D CSRNP1 CSTB CTDP1 CTSB CUL3 CXCL16 CXCR3 CXCR4 CXCR5 CYB5A CYBC1 CYLD CYTIP DCAF12 DCAF16 DCTN4 DDX21 DDX3X DDX60 DENND2D DENND4A DESI1 DGLUCY DHODH DHRS4L2 DIPK1A DNAJC13 DNAJC5 DNASE2 DPAGT1 DPYSL2 DRAM1 DROSHA DTX3L DUSP16 DUSP5 DYNC1I2 DYNLL1 EEA1 EEF2K EIF1B EIF2AK3 ELF1 ELF4 ELL ELL2 EML4 ENG ENOX2 EPHA4 ERF ETF1 EVA1B EZH2 EZR FAM111A FAM177A1 FAM78A FAM91A1 FAR2 FAS FBH1 FBXO6 FCRL3 FEM1C FGD2 FGF9 FGR FHL3 FIG4 FLCN FLI1 FOSL2 FOXO3 FRA10AC1 FTH1 FURIN FYB1 G0S2 G3BP2 GABPB1 GALM GALNT7 GBP1 GBP4 GCNT1 GEM GFPT2 GIMAP2 GIMAP4 GIMAP8 GINM1 GLCE GM2A GMFB GMPR2 GNA13 GNA15 GORAB GORASP1 GPBP1 GPR132 GPR183 GRK5 GRK6 GSDMD GTF3C4 GTPBP1 HAPLN3 HDAC2 HDAC5 HERC5 HERPUD1 HIF1A HIKESHI HIVEP1 HK1 HMGB3 HMGCS1 HNRNPH2 HNRNPH3 HNRNPL HOMER2 HOMEZ HRH2 HSPA1B IBA57 ICAM1 IDH1 IFI16 IFI35 IGFBP4 IL17RC IL23A IL4I1 IL4R INO80D INPP4B INPP5A INPP5B INTS8 IP6K1 IRAG2 IRAK2 IRF2 IRF5 IRF7 ITGA6 JAML JHY JMJD1C JMY JOSD1 JUND KBTBD2 KCNK6 KDM2A KDM2B KDM6B KDSR KIAA0040 KIAA0232 KIF3B KLF11 KLHL5 KLHL6 KMT2E LAMTOR2 LANCL2 LARGE2 LARP4B LASP1 LCP2 LEF1 LIMS1 LONRF1 LPXN LRRC8B LRRC8D LSR LTAP1 LYN LYST MAP1LC3A MAP2K3 MAP3K8 MAPK1IP1L MAPKAPK2 MAPKAPK3 MARCKSL1 MARK2 MBD6 ME2 MEGF9 MEOX1 METRNL MFSD1 MLLT1 MMD MNT MORC2 MRPL24 MSL1 MSL2 MTIF3 MVP MXI1 MYADM N4BP3 NAA38 NADK NAMPT NBL1 NCKIPSD NCR3LG1 NDUFAF3 NEK7 NFE2L2 NFE2L3 NFKB1 NFKB2 NFKBIB NFKBID NFKBIE NINJ1 NINJ2 NIPSNAP1 NIT1 NLRP3 NPL NR1H2 NR3C1 NR4A2 NR4A3 NRARP NRBF2 NSMCE1 NUP153 NUP54 OAS2 OASL OLFM2 ORAI2 OSER1 OSTF1 P2RY10 PAQR8 PARP10 PCGF5 PCIF1 PCK2 PCMTD1 PDE4B PDE4DIP PDE8A PDZD11 PECAM1 PER1 PER2 PFKFB3 PFKP PGBD2 PGM2L1 PHF23 PHLPP1 PI4K2A PIK3CA PIM1 PIM3 PIP4P1 PIP5K1A PKN2 PLAGL2 PLCB3 PLEKHA2 PLEKHG1 PLK2 PNPLA8 PNPO POLR1F POLR3E PPP1CB PPP1R15A PPP1R21 PPP1R3B PPP2R5D PPP3R1 PRDM8 PRPF40A PRPSAP1 PRPSAP2 PRR12 PSMA5 PSMB9 PSME3IP1 PTP4A1 PWWP2B QNG1 QSOX2 RAB12 RAB21 RAB30 RAB5A RAB5B RAB8B RABGEF1 RAD50 RALB RAP2C RARA RASA1 RB1CC1 RBBP8 RBL2 RBM6 RCAN1 RCOR1 RCSD1 REL RELA RELB REXO1 RGPD2 RGS1 RGS14 RIGI RIOK3 RIPOR2 RNASEH2B RNF145 RNF19A ROCK2 RPS6KA4 RRAGD RREB1 RRM2B RSPH3 RUFY1 RYBP S100PBP SAMD9L SAMHD1 SAMSN1 SAXO6 SBNO2 SCARB2 SDCBP SEC14L2 SEC22B SELENOK SELL SEMA4B SERINC3 SESN3 SESTD1 SETD1B SETX SFMBT1 SH2B3 SH2D3C SH3BP1 SH3GL1 SH3TC1 SHMT2 SIAH1 SIPA1L1 SKAP2 SLC12A9 SLC16A6 SLC16A7 SLC2A3 SLC39A1 SLC43A2 SLC43A3 SLC49A4 SLC7A1 SLCO4A1 SMAP2 SMIM14 SMIM20 SMIM30 SMURF1 SNAPC2 SNN SNUPN SNX2 SNX4 SNX8 SOD2 SOS1 SP110 SP2 SP3 SPAG9 SPECC1 SPTLC2 SQSTM1 SRBD1 SRGAP2 STARD10 STAT1 STAT2 STAT6 STIP1 STK38L STX7 TAMALIN TANK TAOK1 TBC1D10B TBC1D15 TBCK TCAF2 TENT5C TESPA1 TFG TFPT TGIF1 TGIF2 THBS1 THEMIS TICAM1 TIGAR TLK2 TMBIM4 TMEM14C TMEM150A TMEM217 TMEM229B TMEM268 TMEM63A TMEM65 TMEM86A TMOD2 TMT1A TNF TNFRSF10B TNFRSF1B TNFSF10 TOM1 TOP1 TP53 TP53INP2 TPD52 TPM1 TPM4 TRAF3 TRAF4 TRAK2 TRANK1 TRAPPC3 TRIB2 TRIM14 TRIM34 TRIM5 TRIM56 TRIM69 TRMT1L TSC22D3 TSC22D4 TSPAN14 TWF2 UBE2B UBE2L6 UBL7 UCP2 USO1 USP12 USP18 USP3 USP36 VCAM1 VPS41 VRK3 VSIG1 WARS2 WASHC3 WBP1L WDR43 XAF1 XRCC5 YIF1B YPEL5 YWHAG YWHAH ZBTB21 ZBTB5 ZBTB7B ZC3H12D ZC3H4 ZDBF2 ZEB1 ZFAND6 ZFY ZKSCAN2 ZNF267 ZNF318 ZNF331 ZNF395 ZNF43 ZNF444 ZNF546 ZNF629 ZNF641 ZNF687 ZNF775 ZNF862
Column: 41421_2021_329_MOESM2_ESM.xlsx-Supplementary_table_S12-Supplementary_table_12_Gene_lists_of_regulon_network_related_to_Fig_5c
Caption: BMI of 21.5–30.0 kg/m², were enrolled in this study (Fig. 1a and Supplementary Tables **S1**)  Supplementary_Tables_Summary

Paper: PMC8546144
